Paper: PMC6270662
Gene lists read by software from the paper's tables and supplementary files (Rummagene). Names were converted to human gene symbols, whatever the organism studied; row order is not kept.

Column: molecules-19-05402.nxml--Compounds
Caption: Only the acyclic derivatives C1–C5 could be tested on Sporotrix schenckii (**Table 6**)  In vitro susceptibility of clinical isolates of Sporotrix schenckii for pentakis-dithiocarbamate diruthenium (C1–C5) complexes by microdilution methods—MIC: μg mL−1 (10−5 mol L−1)L1C1L2C2C3C4C5RuCl3FLU
Genes (6): C2, C3, C4A, C5, CYRIB, ZMYND10
